Paper: PMC12904088
Gene lists read by software from the paper's tables and supplementary files (Rummagene). Names were converted to human gene symbols, whatever the organism studied; row order is not kept.

Column: ADVS-13-e17751-s001.pdf-1-FXR1
Genes (12): ARID4B, CBX3, DNMT3A, FMR1, FXR2, GTF3C2, KDM5A, MORF4L1, MTA1, NSD3, PSIP1, UHRF1
